Gene lists read by software from the paper's tables and supplementary files (Rummagene). Names were converted to human gene symbols, whatever the organism studied; row order is not kept.

Genes (62): CYP39A1 KRT3 PRM1 KRT4 CRH NR5A1 NPHS2 KRT82 KRT6C PRM2 FABP4 EN1 MYH6 KRT6A SCNN1A SST POMC HSPA2 KRT86 KRT77 SLC6A3 NES KRT72 EMX1 SLC17A6 VIP NEUROG3 THY1 KRT8 CCK MYF5 CORT NWD1 PAX3 MET KRT6B AMHR2 CHAT MNX1 KRT5 KRT81 KRT79 ACTA1 GFAP KRT71 KRT84 CALB2 KRT74 AQP2 KRT75 ADIPOQ CAMK2A STRA8 KRT73 KRT78 GRIK4 ALB KRT85 KRT76 GAD2 KRT83 LEPR
Column: 44323_2024_5_MOESM2_ESM.xlsx-List_of_negative_controls_genes-KRT7

Paper: PMC11325440
